Source: Rummagene, which extracts columns of genes from supplementary tables. Genes are given as human symbols even where the study used another organism, and not in the table's order.

Genes (7): CD36, GP2, GP5, GP6, GP9, GTPBP1, S100A10
Column: fgwh-02-764693.nxml--Unnamed_0
Caption: order to identify communication challenges during consultations prior to referral for further investigative care. **Table 1**  GPs demographic informationGP1GP2GP3GP4GP5GP6GP7GP8GP9GP10GP11

Paper: PMC8634326
